Paper: PMC12528910
Gene lists read by software from the paper's tables and supplementary files (Rummagene). Names were converted to human gene symbols, whatever the organism studied; row order is not kept.

Column: main.nxml-Table_3-Name
Genes (5): UIMC1 BRCA1 TP53 EME1 ATM
